Paper: PMC11928791
Source: Rummagene, which extracts columns of genes from supplementary tables. Genes are given as human symbols even where the study used another organism, and not in the table's order.

Column: main.nxml--Name
Genes (5): CSDE1, G3BP1, NUFIP2, UBAP2L, USP10
